Gene lists read by software from the paper's tables and supplementary files (Rummagene). Names were converted to human gene symbols, whatever the organism studied; row order is not kept.

Genes (932): ABCA2, ABCA9, ABCC2, ABCC3, ABCF2, ABCG1, ABLIM3, ACACA, ACP1, ACSL5, ACTA2, ACVRL1, ADAM12, ADAMTS2, ADAMTS5, ADAP2, ADGRL3, ADH4, AFF3, AFF4, AGFG1, AGPAT4, AGR2, AHNAK, AHNAK2, AHR, AIF1, AKAP13, AKAP17A, AKAP5, AKT3, ALDOA, ALG13, ALPG, ANGPTL2, ANGPTL8, ANHX, ANK2, ANKRD11, ANKRD35, ANKRD9, ANO1, ANTXR1, ANTXR2, ANXA1, AP1G2, AP2A1, APBB2, APOD, APOE, APOL1, AREG, ARFRP1, ARHGAP19, ARHGAP26, ARHGAP27, ARHGAP9, ARHGDIB, ARHGEF10, ARMC5, ARMCX5, ARMH1, ARMH4, ARPC1B, ARRDC2, ASAP3, ASPN, ATCAY, ATF1, ATF5, ATG16L1, ATG16L2, ATOH1, ATP10B, ATP1A2, ATP2C1, ATP8B4, ATXN1, AUTS2, B4GAT1, BAP1, BCL11B, BCL2L11, BDP1, BEND6, BEST1, BHMT2, BICD1, BICD2, BID, BLVRB, BMP1, BMPR2, BRD3, BRD9, BST1, BST2, BTK, BTLA, C16orf54, C19orf33, C1QB, C1QTNF5, C1S, C1orf162, C1orf21, C20orf173, C4BPB, CAD, CALD1, CALHM6, CALML4, CALN1, CAMK2N1, CAMSAP1, CAP1, CAPS2, CAVIN1, CBR3, CCDC144A, CCDC28B, CCDC3, CCDC80, CCK, CCL13, CCL16, CCL21, CCN5, CCR6, CCR7, CCS, CD109, CD14, CD180, CD200, CD247, CD28, CD38, CD3D, CD3G, CD55, CD58, CD6, CD86, CDC20, CDC42EP1, CDH11, CDH3, CDK12, CEACAM21, CEP68, CEP85, CEP89, CFAP96, CFHR1, CHI3L1, CHML, CIITA, CLDN11, CLDN15, CLDN5, CLEC11A, CLEC2B, CLEC4A, CLEC4E, CLEC7A, CLIC5, CLMN, CLTB, CNN1, CNR1, COL12A1, COL14A1, COL1A1, COL1A2, COL3A1, COL4A1, COL5A1, COL5A2, COL6A5, COLGALT1, COMMD5, COPE, CORO1A, CORO2A, COTL1, CPXM2, CRELD1, CRIP1, CRISPLD1, CRTAM, CSF2RA, CSF2RB, CSN1S1, CST3, CST7, CTDSPL, CTHRC1, CTSB, CTSC, CTSE, CTSK, CXCL13, CXCL14, CXCL5, CXCR4, CYB5B, CYBRD1, CYFIP2, CYP19A1, CYRIA, DCN, DCP1A, DCTN4, DDHD1, DDX60L, DELE1, DEPDC1, DFFB, DGAT1, DGKD, DGUOK, DIPK1B, DISP3, DKK3, DLGAP1, DNAAF5, DNAH3, DNAJA4, DNAJC16, DNM3, DOCK11, DOCK6, DOCK8, DOCK9, DOK6, DPYSL3, DSE, DTX1, DUOXA1, DUSP2, DUSP6, E2F8, ECM2, ECRG4, EDIL3, EDNRA, EFEMP2, EFNA2, EFNB2, EGR2, EHD1, EHD2, EIF3B, ELAVL2, ELF4, ELL, EMC1, ENG, ENOX2, ENTPD1, EPHA4, EPHB2, EPS8L3, ERF, EXOC7, F12, F2R, FAH, FAM91A1, FBLIM1, FBLL1, FBLN2, FBN1, FBXO32, FBXO42, FCER1A, FCHSD2, FCMR, FDCSP, FERMT3, FES, FGFR2, FIRRM, FLT3LG, FLVCR2, FN1, FNBP1, FOXA1, FPGT-TNNI3K, FRY, FSCN1, FUT6, FXYD3, FXYD5, FYB1, FYN, FZD2, GAD1, GAD2, GALNT10, GAS2L3, GBP1, GBP5, GCNT3, GEMIN4, GGA1, GIMAP1, GIMAP2, GIMAP7, GINS4, GJB2, GJB3, GJC1, GLI2, GLRX, GMFG, GNB4, GNS, GOLIM4, GPATCH2L, GPC6, GPER1, GPNMB, GPR183, GPR84, GPRC5A, GPSM2, GPX1, GREM2, GRK5, GRN, GSDMB, GSN, GTF3C3, GTPBP1, GYPA, H2AC12, H2BC12L, HACD4, HAVCR2, HCST, HDGFL3, HDHD3, HECTD1, HIP1R, HK2, HLA-A, HLA-B, HLA-C, HLA-DOB, HLA-E, HLA-F, HLA-G, HLX, HOXB4, HOXC6, HOXC9, HPGD, HPS1, HSD11B2, HSD17B6, HSPA1L, HSPB2, HSPD1, HTRA2, HVCN1, HYCC2, ICAM2, IDS, IER5L, IFFO1, IFI16, IFI44L, IFIT1, IFITM10, IFITM3, IFNK, IGF2BP3, IGFBP3, IGFBP5, IGFBP7, IGK, IGSF21, IKBKG, IKZF3, IL1R2, IL21R, IL24, IL6R, IL7R, INHBA, INIP, INPP4A, INPP5E, INSL3, INSR, INTS15, IRAG1, IRAK3, ISG15, ISG20, ITGA8, ITGA9, ITGAX, ITPR1, ITPR3, ITSN1, JADE2, JAML, KCNE3, KCNJ13, KCNK1, KCNK15, KCNN4, KCNV2, KCTD10, KCTD20, KDM4C, KIAA0930, KIF13A, KIF26B, KIF3C, KIR2DS1, KLF4, KLHDC4, KLHL1, KLK10, KLRB1, KMT2A, KRT19, KRT40, KYNU, L1TD1, LACTB, LAMA3, LAMTOR4, LARS2, LAT2, LCK, LCN8, LGALS3, LGALS4, LHX6, LILRA5, LIX1L, LMO4, LMO7, LMOD1, LOX, LOXL1, LOXL2, LPAR5, LPCAT1, LPCAT4, LPP, LRP1, LRRC31, LRRC37A2, LRRC66, LRRC8A, LRRFIP1, LRRK1, LST1, LTBP4, LUC7L, LUM, LXN, LY6E, LY75, LY96, LYG1, LYL1, LYST, MACF1, MACROH2A1, MAF, MALL, MAP1B, MAP2K7, MAP3K6, MAP4, MAPKBP1, MARCO, MAST4, MDK, MEA1, MED12, MEGF6, MELTF, MEOX1, METAP1D, MFAP2, MFAP4, MFAP5, MGLL, MGP, MICALL2, MICOS10-NBL1, MIER1, MISFA, MMP11, MMP28, MOGAT1, MORC2, MR1, MRC1, MRM1, MRPL41, MRTFA, MS4A4A, MS4A6A, MS4A7, MSR1, MSRB3, MTCL2, MTG2, MTMR11, MTMR14, MUC13, MUC5AC, MX1, MYEOV, MYH10, MYH11, MYLK, MYOF, MZB1, NABP1, NAGA, NAIP, NAPRT, NAV1, NBL1, NCF1, NCF2, NCF4, NCKAP5L, NCOR2, NCR1, NDC80, NDRG1, NENF, NEURL1B, NEURL2, NFAT5, NFATC2, NFKBIE, NHS, NHSL2, NINJ2, NKTR, NLRC3, NOG, NOX4, NPHP4, NQO1, NR1I2, NR2F2, NR6A1, NRP1, NRP2, NRXN2, NSFL1C, NSMCE4A, NSUN4, NT5E, NTHL1, NTNG1, NUAK1, NUP62, ORC6, OSBPL10, OSCAR, OTUD7B, OXLD1, P2RX5, PALLD, PAPLN, PARD6G, PARPBP, PAX5, PBX2, PCDH18, PCDH19, PCDHGA4, PCNX2, PCOLCE, PCOLCE2, PCSK5, PCSK7, PDCD6, PDE1C, PDE4B, PDE7A, PDK3, PDLIM7, PDZD2, PECAM1, PFKFB1, PFKFB3, PFKP, PGLS, PHC2, PHF21A, PHLDA2, PHLPP1, PHOSPHO2-KLHL23, PHYKPL, PI3, PIGG, PIK3C2A, PIK3C3, PIK3IP1, PIP5K1C, PIR, PKD2L2, PKDCC, PLA2G6, PLAC8, PLAU, PLCB4, PLGLB1, PLIN5, PLXDC2, PLXNA1, PMEPA1, PML, PNMA1, PNMA6A, POGLUT2, POLN, POR, POSTN, POU2F3, PPARG, PPIAL4C, PPIL2, PPP1R12B, PPP1R14A, PPP2R3C, PRDM6, PRELP, PRKCB, PRKD1, PRKD3, PRMT2, PRND, PROCR, PROS1, PRPF40B, PRPH, PRR14L, PRR15, PRRC2C, PSMB8, PSMD11, PSMD8, PTGDR, PTGDS, PTPA, PTPN14, PTPN22, PTPRC, PVR, PVRIG, QKI, RAB12, RAB31, RAB34, RAF1, RALBP1, RANGRF, RAP2B, RAPGEF2, RAPH1, RARRES1, RASA2, RASEF, RASGEF1B, RASGRF2, RBM10, RCN3, RCSD1, RETN, REX1BD, RGS19, RHD, RHOB, RHOT2, RIN3, RNASE3, RNASET2, RND1, RNF130, RNF150, RNF207, RNF213, RNF4, RRAD, RRAS, RUFY3, RUNX1T1, RUNX3, RUVBL1, RYR1, S100A10, S100A6, S100P, S100Z, SAA2, SAMD14, SAMD9, SAMSN1, SCD, SCN4B, SCO2, SDS, SEC23IP, SELPLG, SEMA4C, SEMA7A, SERHL2, SERPINH1, SFI1, SFN, SFRP2, SH2D1A, SH2D3C, SH3BGRL3, SH3BP2, SH3GL1, SH3KBP1, SIM2, SIRAL2, SIRPB2, SIRT5, SLAMF7, SLAMF8, SLC10A4, SLC15A3, SLC24A3, SLC25A42, SLC35F6, SLC44A1, SLC5A6, SLC6A11, SLC8A1, SLCO3A1, SLF2, SLFN13, SLFN5, SLX1A, SMARCA4, SMIM17, SMOC2, SNAI2, SNCAIP, SNCG, SNX31, SNX5, SOBP, SOCS3, SOX11, SP140L, SPARC, SPATA32, SPDEF, SPIRE2, SPON1, SPTAN1, SPTB, SPTBN1, SRGAP2, SRGAP2C, SRPX2, SSBP2, STAT1, STK10, STK17B, STK24, STK38, STK4, STON2, STX17, STX1A, STX4, STYK1, SULF1, SULF2, SUSD2, SV2B, SVEP1, SYDE1, SYNE1, SYNE3, SYTL2, SYTL3, TAB1, TACC1, TACC3, TADA1, TAF1C, TAFA5, TAGLN, TANC1, TANGO2, TAOK1, TBCB, TBX15, TBX18, TCF3, TCF4, TCF7L2, TENT5A, TFEC, TGFBI, TH, THBS2, THEMIS2, TIMP3, TLE1, TLR4, TLR8, TMC8, TMCC1, TMCC2, TMEM129, TMEM132A, TMEM170A, TMEM204, TMEM255A, TMEM259, TMEM273, TMEM45B, TMEM87A, TMPRSS4, TMTC3, TNFAIP2, TNFAIP6, TNFRSF17, TNFRSF1B, TNFSF8, TNIP2, TNK2, TNS1, TNXB, TOE1, TOMM40L, TOP2A, TP63, TPGS1, TPK1, TPM2, TPM4, TRA2B, TRABD2B, TRADD, TRAF3IP3, TRAF4, TRAFD1, TRAT1, TRIM14, TRIM38, TRIO, TSC22D2, TSEN2, TSHZ2, TSKU, TSPAN10, TUBA1A, TUT7, TXLNB, TXN, UBN1, UCP2, UGCG, UNC93B1, UPP1, UQCC5, USP36, VAPB, VCAN, VDR, VKORC1L1, VNN1, VPS13D, VPS37A, VPS9D1, VSTM4, WBP1L, WDR1, WDR24, WDR46, WHR1, WNT11, WNT2, WT1, XAB2, XAF1, YLPM1, YTHDC1, YWHAB, ZBTB40, ZCCHC24, ZEB2, ZFP92, ZIC1, ZKSCAN7, ZMYM2, ZMYM5, ZNF101, ZNF207, ZNF395, ZNF408, ZNF446, ZNF519, ZNF521, ZNF532, ZNF575, ZNF592, ZNF677, ZNF770, ZNF783, ZNF79, ZNRF1, ZPBP, ZSCAN1, ZSCAN18, ZSWIM7, ZSWIM8, ZYX
Column: Table2.XLSX-Up-male-Unnamed_3
Caption: Click here for additional data file

Genes (861): ABAT, ABCA13, ABCC11, ABCC12, ABRAXAS1, ABTB1, ACACA, ACE, ACHE, ACOT11, ACSL6, ACSM2A, ACTN2, ACTR3C, ACVR2B, ADAM20, ADAM22, ADGB, ADGRF3, AFDN, AGBL5, AGFG2, AGO2, AGO4, AJM1, AK7, AKAP14, AKAP4, AKIRIN1, AKR1E2, ALB, ALDH3A2, ALDH6A1, ALDOB, AMER2, AMIGO3, ANKEF1, ANP32A, ANPEP, AP1S1, AP1S3, APLF, AQP12B, ARHGAP23, ARHGEF12, ARL17B, ARMC10, ARNT, ASCL1, ATF7, ATG9B, ATP11B, ATP2A3, ATP2B3, ATP4A, ATP5F1A, ATP6V0A1, AURKA, AVPR1B, AXIN2, AZGP1, B3GALNT1, B4GALNT2, B4GALT6, BACE1, BAGE, BAIAP2, BBIP1, BCAN, BCAS4, BCAT1, BCL2L11, BCL2L14, BEST3, BHLHA15, BHLHE41, BLTP3B, BLVRA, BMP10, BMPR2, BNIP3, BOK, BOLA3, BPIFB2, BPNT2, BRS3, BSPRY, BTF3, BTG2, C10orf95, C12orf60, C19orf12, C21orf58, C4orf46, C5, C9orf85, CA7, CABP2, CACNA1E, CACNG3, CACNG4, CADPS, CALN1, CAMK2N2, CAPRIN2, CARMIL2, CASR, CATSPER1, CATSPERB, CBS, CCDC14, CCDC148, CCDC160, CCDC169-SOHLH2, CCDC181, CCDC198, CCDC62, CCDC88A, CCDC97, CCIN, CCNG1, CCNI, CD24, CD37, CD46, CD79B, CDC25A, CDC42SE1, CDH10, CDH19, CDON, CEACAM5, CELF4, CELSR3, CEP70, CFAP100, CFAP157, CFAP251, CFAP276, CFAP68, CFAP69, CFDP1, CHAF1B, CHKA, CHLSN, CHN2, CHRM3, CHST5, CIBAR1, CLCN4, CLIP3, CLMN, CLPB, CMYA5, CNOT7, CNTN4, COA3, COCH, COL4A3, CR2, CRACDL, CRAMP1, CRISP1, CT45A8, CTDP1, CTH, CTNNA2, CTNND2, CTTNBP2, CXCL11, CXCL17, CXCR6, CXXC4, CYP11B2, CYP19A1, CYP2E1, CYP4V2, DAZ4, DBT, DCDC1, DCDC2B, DCTN2, DCUN1D1, DDN, DEFB107B, DEFB4B, DERL1, DIPK2B, DIRAS1, DLG4, DLGAP1, DMD, DMRT3, DMRTC2, DNAAF1, DNAAF4, DNAH1, DNAH7, DNAI4, DNAJB9, DNAJC12, DNAJC4, DNASE1, DNM1, DNM2, DOK5, DPP10, DPP9, DPYD, DSC2, DTWD1, DTX3, DUSP19, DUX1, DVL2, DYDC2, DYM, EBAG9, EEF1AKMT3, ELK1, EML4, ENO3, ENOX2, ENPP1, ENPP5, ENTPD3, EPB41L4B, EPB41L5, EPO, EPOR, EPS15L1, ERAP2, ERC2, ERO1B, ESR1, ESYT3, ETV1, ETV2, ETV5, EXOC4, EXOC6B, EXOSC9, EYA3, F11, F13B, FAM120A, FAM161A, FAM174B, FAM185A, FAM186A, FAM204A, FAM3B, FAM47E, FAN1, FBXL18, FBXO10, FBXO22, FBXO24, FBXO3, FBXO45, FBXW10B, FCGR1A, FEM1B, FERMT1, FEV, FGF12, FGF3, FGF5, FGFR2, FGFRL1, FGL1, FIZ1, FKBP11, FLCN, FLI1, FMN2, FNDC8, FNDC9, FOXD4L1, FOXP2, FRMD1, FTCD, FUT8, FUT9, FZD3, G6PC1, GABRR3, GAREM1, GAS2, GATA4, GATM, GCAT, GDF15, GFAP, GINS2, GIPR, GIT2, GJA10, GK5, GLE1, GLI3, GLRB, GLRX3, GLS2, GLYAT, GMCL2, GMNN, GNAS, GNMT, GOSR2, GP2, GPR173, GPR55, GRAMD4, GRIA2, GRIK1, GRIN1, GRIN2B, GSC2, GSK3A, GSTA3, GSTCD, GUCA1C, H2AC15, HAL, HDLBP, HECW2, HGD, HHLA1, HIF3A, HKDC1, HOMER2, HOOK1, HPCAL4, HRH3, HSFY2, HTR1A, HTR3C, HUS1, IBSP, ICA1L, ICAM1, IDUA, IGF2BP3, IGLL5, IL12RB1, IL17C, IL1RN, IL20RA, IL38, IL4, IL5RA, ILRUN, INSL6, INTS10, INTS15, IPO9, IQCF2, IQCH, IRAK2, ITPRID2, JADE1, JAM3, JPH1, KANK2, KAT5, KCNJ16, KCNJ5, KCNK13, KCNK7, KCNN2, KCTD15, KCTD6, KDM5B, KDM8, KIF26A, KIF6, KIR2DL3, KIR2DS1, KIR3DL2, KIZ, KLC4, KLF12, KLF15, KLHDC4, KLHDC7A, KLHL1, KLHL22, KLHL23, KLHL32, KLK1, KLK12, KNG1, KPNA4, KRT78, KRTAP10-12, KRTAP13-1, KRTAP4-11, LARP1, LARP1B, LDB3, LGALSL, LGI4, LIAS, LIG3, LIMK1, LINGO2, LIPJ, LMNTD2, LOC100996696, LOXHD1, LOXL2, LPAR3, LPO, LRFN2, LRIG1, LRP1B, LRRC10B, LRRC43, LRRN2, LRRN4, LSM14B, LTBP3, LYPD5, MACF1, MACROD1, MAD2L1, MAN2C1, MAP3K13, MAP7, MAP9, MAPK15, MAPT, MARK1, MARS2, MAST2, MATCAP2, MBD3L1, MBD5, MBNL2, MC2R, MCF2L2, MCM4, MCOLN3, MDH1B, MDM2, MED31, MEGF11, METTL15, MFAP3, MIB2, MINK1, MLANA, MLC1, MMRN2, MOB3A, MORC1, MPP7, MPPED2, MPV17L, MRO, MROH8, MRPL20, MSANTD1, MSH6, MSRB1, MSTN, MTCP1, MTHFD2L, MTSS2, MTUS1, MUC15, MVB12B, MYBPH, MYCL, MYEF2, MYH2, MYH3, MYL7, MYLIP, MYLK3, MYO1B, MYO3A, MYOZ3, N4BP2, N4BP2L1, NADK2, NCALD, NCAN, NCKIPSD, NDUFAF5, NEDD4L, NEU3, NEUROG1, NFKB2, NHSL2, NLRC4, NLRP2, NMD3, NOL6, NOM1, NPAS1, NPAS3, NPC1L1, NPHP1, NPPA, NPPC, NR5A2, NR6A1, NRCAM, NRG4, NRL, NRXN3, NSD2, NSUN4, NTNG1, NUCB2, NUP160, NUP54, NXPH2, OCLN, ODF4, OR1A2, OR2L2, OR6B1, P2RX2, P4HB, PABIR3, PACRG, PACSIN1, PADI2, PADI4, PAIP2B, PAK3, PAK5, PARVA, PATJ, PAX1, PAX3, PAX8, PBLD, PCARE, PCDH10, PCDHB13, PCDHB4, PCDHGC4, PCYT2, PDCD2, PDCD4, PDCL2, PDE1C, PDE3A, PDGFC, PDIA2, PDX1, PDYN, PEG10, PELI2, PEX13, PEX5L, PGBD5, PGLYRP3, PHLDB2, PIDD1, PIGC, PIK3R2, PIK3R5, PITHD1, PITPNM1, PKIB, PLA2G12A, PLAC1, PLPP5, PM20D1, PNLIPRP1, PNPLA1, POGLUT1, POLA2, POLD4, POLDIP2, POLR1D, PON3, POU1F1, POU2AF1, PPFIBP1, PPP1R9A, PPP2R2D, PPP2R3B, PPP4R3B, PRB3, PRDM2, PRDX4, PRKAA2, PRKAG2, PRLR, PRMT1, PRMT8, PROX1, PRPF31, PRRG2, PRTG, PRUNE1, PSEN2, PSG2, PTPN20, PURB, PXMP4, PYGO2, QPRT, QTRT1, RAB26, RAB39B, RAB7A, RAD21L1, RASSF4, RASSF8, RBBP9, RBM20, RCAN3, RCOR3, REST, RFC2, RFC3, RFFL, RFX4, RGMB, RGS11, RGS13, RGS14, RGS22, RIMBP2, RIPOR1, RMC1, RMDN1, RNF180, RNFT1, ROPN1L, RORA, RPS29, RPS6KA6, RPUSD3, RRBP1, RSPH14, RUBCN, RUFY2, RYR2, S100G, S1PR3, SAMD1, SAP30L, SAR1B, SCAF4, SCEL, SCOC, SCUBE1, SDHB, SDHC, SEC11C, SEC61A1, SEL1L, SEL1L2, SEMA6C, SEMA6D, SENP6, SERPINB13, SERPINI2, SETMAR, SEZ6L2, SFXN4, SGPP1, SHANK2, SIGLEC11, SIRT5, SKIC3, SKP2, SLAIN1, SLC13A3, SLC15A4, SLC16A10, SLC1A2, SLC25A15, SLC25A21, SLC25A30, SLC25A37, SLC25A42, SLC25A45, SLC29A2, SLC2A13, SLC30A5, SLC35D3, SLC39A14, SLC39A5, SLC39A8, SLC4A4, SLC5A4, SLC6A19, SLC6A4, SLC7A2, SLITRK1, SMC1B, SMLR1, SNRPE, SNX25, SPACA4, SPAG11A, SPAG17, SPAM1, SPANXA2, SPMAP1, SPRYD7, SPSB4, SPTLC1, SPX, SRSF12, SSC4D, SSH1, SSMEM1, SSR3, SSTR4, SSX1, ST3GAL3, ST6GALNAC5, ST8SIA3, STK24, STK32B, STK35, STOX2, STX19, STXBP6, STYXL1, SUFU, SV2B, SV2C, SVIL, SVIP, SWT1, SYBU, SYT5, SYT7, SYTL1, SZT2, TACR2, TACSTD2, TANGO6, TASOR, TBCEL, TC2N, TCAIM, TCEA3, TCP11L2, TDRP, TENM3, TERB2, TERF2, TEX11, TFAP4, TGFBR1, THADA, TIFA, TINCR, TKTL1, TLCD4, TLE1, TMED6, TMEM126B, TMEM220, TMEM229B, TMEM232, TMEM238L, TMEM245, TMEM26, TMEM74, TMPRSS2, TNFRSF11B, TNFRSF18, TNK2, TNRC6C, TOM1L1, TPCN2, TPD52L3, TPST2, TRABD, TRHDE, TRIM10, TRIM44, TRIM49C, TRIM50, TRMT44, TROAP, TRPC4, TRPM3, TRUB1, TSN, TSSK6, TUBGCP2, TXNL4A, UBE4B, UBTF, UCN2, UFL1, ULK2, UMODL1, UNC5C, UNKL, UPB1, UQCC1, UROS, USP13, USP44, USP9Y, UTP15, VCX2, VDR, VEPH1, VIPR2, VMA21, VN1R4, VPS37D, VPS8, VSTM2L, VSX1, VWA1, VWA5B2, VXN, WDR17, WDR93, WFDC10B, XPO7, XTBD1, YAF2, YKT6, YME1L1, ZBTB18, ZBTB6, ZDBF2, ZDHHC2, ZFP36L1, ZFPL1, ZFR2, ZG16, ZKSCAN3, ZKSCAN8, ZNF17, ZNF221, ZNF224, ZNF229, ZNF287, ZNF317, ZNF333, ZNF33B, ZNF384, ZNF416, ZNF485, ZNF502, ZNF583, ZNF626, ZNF658, ZNF711, ZNF852, ZNF865, ZSCAN20
Column: Table2.XLSX-Down-male-Gene_symbol
Caption: Click here for additional data file

Genes (568): AADACL2, ABCB9, ABHD17C, ACBD4, ACKR4, ACOT11, ACTA1, ACTC1, ACTG2, ACY3, ADAMTS16, ADAMTSL1, ADCK5, ADGRF1, ADGRG6, ADH1C, ADH4, ADH6, ADTRP, AFDN, AGMAT, AGR2, AHNAK2, AKAP7, ALDOB, ALLC, ALPG, AMACR, ANK2, AOC1, APOB, ARHGAP42, ARHGEF16, ARL14, ARMH1, ARR3, ASAH2B, ASB5, ASPHD2, ATG16L1, ATP11B, AXIN2, BAG2, BAIAP2, BAIAP2L1, BCL2L14, BCL6B, BDNF, BLTP3B, BMAL2, BOD1L2, BPIFB1, BTC, C19orf33, C1orf52, C1orf87, C20orf202, C4BPB, C5orf63, C6orf58, CA10, CA9, CACNA1G, CALU, CAMK2N1, CAPN13, CAPZB, CARMIL2, CASQ2, CASZ1, CBX3, CCDC190, CCHCR1, CCL13, CCN6, CD109, CD55, CDC14B, CDC42BPA, CDC42EP5, CDHR5, CDK11A, CDK6, CDKL1, CDR2L, CDX2, CEACAM1, CEACAM5, CEACAM6, CEMIP, CENPV, CEP128, CEP152, CEP57L1, CFAP57, CHD9, CHML, CHPT1, CHRM3, CHRNB1, CHST2, CIB2, CIDEC, CKAP4, CLDN11, CLDN18, CLDN2, CLMP, CLRN1, CNGB3, COL12A1, COL3A1, COPE, CORO2A, COX5B, COX6B2, CPD, CPLX3, CPXCR1, CTDSPL, CTNNA3, CTSE, CYBB, CYP11B1, CYP2C9, CYP2D6, CYP2E1, CYP2S1, CYP3A4, CYP3A43, CYP4A11, CYP4F12, CYP4F2, DCN, DDC, DEPDC7, DES, DEUP1, DGCR6L, DHX34, DIO2, DMBT1, DNAH11, DORIP1, DQX1, DRC2, DSE, ECE2, EDA, EFNA2, EFNB2, EGFR, ELOVL6, EN2, ENTPD5, ENTREP1, EPAS1, EPHA4, EPRS1, EPS8L1, EPS8L3, EPYC, ESPN, EVX1, EXTL3, EZR, FA2H, FAM135A, FAM151A, FAM3D, FBXO44, FBXW10B, FBXW2, FERMT1, FGF7, FHIP2A, FNDC3B, FOXD1, FOXN1, FOXP1, FSCB, FST, FXYD3, GABRA1, GAD2, GALE, GALNT12, GALNT5, GALNT6, GATA5, GATAD2A, GINS4, GIP, GKN1, GKN2, GLRX3, GMDS, GMIP, GNA11, GNAL, GOLM1, GPD2, GPHB5, GPR20, GPRC5A, GPSM2, GPX2, GREM2, GSDMB, GSG1, GSX2, GTF3C3, GYPE, H2AC25, H2AX, H2BC5, HBS1L, HDAC7, HELZ2, HEPH, HINT1, HMGCS2, HNRNPD, HOXA13, HOXC12, HPGD, HRCT1, ID1, IFNLR1, IGFBP3, IL1RN, IL27RA, IRF4, IRS1, ITGA5, ITGA6, ITGA9, IYD, KCNK1, KCNK10, KCNN3, KCNN4, KCTD4, KDELR1, KDM4D, KITLG, KIZ, KLF5, KLHL29, KLK10, KLK7, KNG1, KRT19, KRT20, KRT6A, KRT6C, KRT72, L2HGDH, LAMB3, LAMC2, LAMC3, LARP4, LDLRAD4, LHCGR, LIFR, LIMA1, LIN28A, LIN7A, LIX1, LMNA, LMO7, LPP, LRRC1, LRRC19, LRRC23, LRRC31, LRRC72, LRRC8A, LTBP1, LTO1, MAB21L2, MAGEC2, MAGI1, MALL, MAN1A2, MAPK8IP3, MAT2B, MBNL1, MCU, MDM4, MEIS3, METTL6, MFSD2A, MIA, MIGA2, MINDY2, MLF1, MMP20, MMP28, MNMIP1, MOGAT1, MPDU1, MRGPRX2, MRPL41, MS4A12, MSLN, MSMB, MSRB3, MST1R, MTMR11, MUC13, MUC2, MUC3A, MUC5AC, MUCL3, MYB, MYEOV, MYH11, MYH3, MYL5, MYLK3, MYO1H, MYOCD, N4BP2L1, NCS1, NDOR1, NDUFB7, NEGR1, NET1, NEU3, NEXN, NHS, NKAIN3, NKAIN4, NKX3-1, NLRP2, NMU, NOL12, NPC1, NPR2, NPY2R, NQO1, NR1I2, NR6A1, NRP2, NT5E, NUTM1, NXPE3, NXPE4, NXPH1, NXPH2, OAZ3, ODAD2, ODAPH, OLIG2, OOSP2, OR10A4, OTULIN, P2RX2, PAPPA, PBOV1, PCK1, PCNP, PCSK5, PDCD1, PDE10A, PDE4D, PDE5A, PDGFRA, PDLIM5, PERP, PHF20L1, PHLDA2, PHLDB2, PHOX2B, PHPT1, PHRF1, PIAS4, PICALM, PIK3R4, PIN1, PIRT, PLAAT5, PLCE1, PLEK2, PLEKHG6, PLN, PPP1R12B, PPP1R14C, PPP2CA, PPP3CC, PREX2, PRKAG2, PRPF40B, PRR35, PRRG2, PRSS23, PSCA, PSG1, PSMA3, PTHLH, PTK6, PTK7, PTPN14, PTPN18, PTPRR, PTPRZ1, QTMAN, RAB23, RAB6D, RAD51, RAPGEF5, RASGEF1B, RBM25, RBM26, RC3H2, REG4, RHBDL2, RNF126, RNF207, RPF1, RRP1, RSF1, RUNDC3B, S100A3, SALL4, SCIN, SDR16C5, SEPTIN8, SERHL2, SERP2, SERPINB5, SETDB2, SFN, SFTPC, SGCZ, SGIP1, SGMS2, SGPP2, SH3GLB2, SH3RF1, SH3RF2, SIPA1L1, SLC16A1, SLC22A3, SLC26A3, SLC27A4, SLC28A2, SLC29A2, SLC2A13, SLC35E4, SLC4A11, SLC4A7, SLC68A1, SLC6A13, SLC6A14, SLC6A8, SLC9A5, SLCO4A1, SLIT3, SLITRK6, SLMAP, SMAD3, SMAGP, SMOC2, SNX8, SOS1, SOSTDC1, SPAG8, SPDEF, SPINK7, SPIRE2, SQSTM1, SRGAP3, SSH2, SSTR1, SSU72, SSX4B, STAG1, STAT5B, STEAP1, STOX1, STRIP2, STS, STYK1, SULT1A4, SULT1C2, SULT1E1, SYCP3, SYNPO2, SYTL2, SZT2, TACC2, TBATA, TBC1D16, TBC1D28, TBX3, TCEA1, TCF3, TENT5D, TET2, TFF1, TFRC, TGM4, THOP1, THSD4, TICRR, TIMM50, TM4SF5, TMC2, TMC7, TMEM182, TMEM184A, TMEM45B, TMEM47, TMEM72, TMLHE, TMPRSS11B, TMPRSS3, TNFAIP2, TOMM40L, TP73, TPCN1, TPSG1, TRAPPC2, TRIM29, TRIM31, TRIM36, TRUB2, TSKS, TSPAN1, TTC23, TTC29, TUB, UBXN10, UGGT2, UGT1A1, UGT1A3, UNC13C, USP21, UVSSA, VAC14, VDAC1, VDAC3, VSIG2, WFDC13, WRNIP1, XDH, XK, XRCC4, ZBED6, ZCCHC13, ZDHHC9, ZEB2, ZFAND4, ZFP41, ZNF233, ZNF287, ZNF398, ZNF440, ZNF471, ZNF592, ZNF621, ZNF703, ZNF704, ZNF77, ZNF771, ZSCAN4
Column: Table2.XLSX-Up-female-Gene_symbol
Caption: Click here for additional data file

Genes (608): ACAD10, ACAP1, ACAT1, ACHE, ACOXL, ADA2, ADAM21, ADAM7, ADAMTS17, ADAMTSL1, ADAMTSL5, ADCK2, ADISSP, ADPRHL1, AFF3, AICDA, AJAP1, AKNAD1, ALB, ALOX15B, AMER2, ANKRD7, ANO1, ANP32A, AOAH, APH1B, APLP1, APOE, AQP12B, AQP8, ARG1, ARHGAP23, ARHGEF2, ARK2N, ARL3, ARMC3, ARPC4-TTLL3, ARSB, ASXL3, ATN1, ATP13A2, ATP2A3, ATP6V0A1, ATP6V0A2, ATP6V1E2, AVPR2, AZU1, B3GNT6, BAIAP3, BAZ2A, BCAS4, BCKDHB, BCL11A, BCL2, BHLHA15, BIVM, BMP7, BNIPL, BRAP, C18orf21, C3AR1, C5orf63, CA4, CACNG2, CADM1, CALML6, CAMK1, CASR, CASS4, CASTOR1, CATSPERT, CCDC148, CCDC33, CCKAR, CD19, CD1B, CD209, CD300A, CD300LB, CD37, CD4, CD46, CD74, CD84, CD86, CDH18, CDH22, CDH4, CDH9, CDKN2B, CELA2B, CEP19, CFAP251, CFAP43, CFAP69, CFAP91, CFTR, CGAS, CHD2, CHRD, CHST9, CIDEA, CIITA, CISH, CLBA1, CLCN4, CLDN20, CLDND2, CLEC12B, CLEC18A, CLEC4G, CLEC7A, CLIC5, CLPS, CLYBL, CNPY3, CNR1, COMMD9, CORIN, CPA2, CPEB3, CROT, CSRNP3, CTLA4, CTNND2, CTRC, CTRL, CTSW, CUZD1, CXCL6, CXCR1, CXCR2, CYFIP2, CYP7B1, CYTH4, DBNDD1, DCAF15, DCLK1, DEDD, DENND1A, DENND6B, DGKE, DHH, DHRS2, DIAPH3, DNAJB1, DNAJC9, DNMT3B, DPYSL4, DTX1, DUOX1, DUSP16, DYRK1A, EBI3, EFCAB13, EGF, ELL, ENPP5, EPB41L4B, EPG5, EPHA6, EPHB2, ERC2, ERG, ERO1B, ERP27, EVI5L, EXOG, FAM120C, FAM13A, FBRSL1, FBXO24, FCGR2C, FCN3, FECH, FEM1B, FGD2, FGF22, FGFR1, FGL1, FIGN, FIZ1, FLACC1, FLT3, FOXRED2, FPR1, FRMD8, FTCDNL1, FXYD2, G6PC1, GABRG2, GAMT, GATA2, GATM, GCSAM, GGA2, GGT1, GIPC3, GIT2, GLI3, GLT1D1, GLYATL2, GMIP, GNAL, GNG7, GP2, GPR146, GPR156, GPR161, GPR88, GPRASP3, GRIK1, GRIP1, GRM5, GTF3C2, GUCA1C, GUCY1A2, HABP4, HAVCR2, HBA2, HBB, HBD, HBG2, HBP1, HGFAC, HIF3A, HLA-DPA1, HLA-DPB1, HLA-DRA, HMCN2, HNRNPCL4, HNRNPUL2, HOGA1, HSD11B1L, HSD17B4, HSPA1L, HSPA6, IFI30, IKZF3, IL31RA, IL36RN, ING5, INO80, INO80D, INSL5, INSL6, INSM2, INTS4, INVS, IQUB, ITGA2B, ITGAL, ITGB2, ITIH4, JAKMIP1, JOSD2, KATNB1, KCNC4, KCNIP2, KCNIP3, KCNJ15, KCNJ16, KCNJ3, KCNJ4, KCNJ5, KCNJ6, KCNK3, KCTD7, KDM8, KIAA0825, KIAA1217, KIF27, KIR2DL4, KLF12, KLHL12, KLHL32, KLK1, KRT222, KRT25, LASP1NB, LGALS2, LIAS, LILRA1, LILRA6, LILRB1, LIMCH1, LIN7A, LPAR3, LPP, LRCH4, LRP2BP, LRRC43, LRRN2, LRTM2, LST1, LYNX1, LZTS1, LZTS2, MACROH2A1, MAFB, MALT1, MAP1LC3C, MAPK1, MAST4, MBLAC2, MC3R, MCF2L, MCM5, MCM9, MDM2, MDN1, MEF2D, MEIOB, MEX3C, MIPOL1, MIS18BP1, MLANA, MMP15, MNDA, MORN3, MPPE1, MPPED2, MPV17, MSH6, MTSS1, MUC15, MYCN, MYL7, MYO3B, MYT1L, MZF1, NADK, NAV3, NCF2, NCF4, NDEL1, NEURL3, NEUROG1, NFIC, NIT1, NOTCH2, NPL, NPTX2, NQO2, NRG4, NRK, NTF3, NUAK2, OBSL1, OGDH, OLFM2, OR2C3, OR8G1, ORC4, OTOF, P2RY2, PAK3, PARVG, PCDHB13, PCDHB4, PCDHB5, PCMTD1, PCNX4, PDE12, PDE7A, PDXK, PELI2, PFAS, PFN4, PGBDF, PGK1, PGM5, PIDD1, PIK3AP1, PIK3CG, PIP, PKD2L1, PKIB, PKN1, PKNOX2, PLA2G12A, PLCXD2, PLD3, PLEKHG3, PLEKHM3, PLG, PNLIPRP1, POLB, POLR1H, POLR2J2, POMT1, PPM1H, PPP1R37, PPP1R3B, PPP1R7, PPP2R2D, PPP2R3B, PRDM16, PREX1, PRKD2, PROX1, PRPF18, PRRT3, PSEN2, PTDSS2, PTGDS, PVR, PWWP2B, PXDNL, R3HDML, RAB39B, RAG2, RALGAPA1, RASGRP3, RASSF4, RAVER2, RBBP9, RBFOX3, RBP1, RBP3, RCBTB1, REG3G, RFTN2, RGS1, RGS14, RGS22, RHBDL3, RHOB, RHOF, RHOT1, RIC3, RIOX2, RNASE1, RNF141, RNF144B, ROBO2, RORC, RPH3A, RPS28, RPS6KA4, RRAGD, RRP12, RRP8, RSPH3, RTN1, RUNX2, S100A12, SARDH, SART3, SBF1, SCD5, SCGB1C2, SCTR, SCUBE3, SDHB, SEL1L, SERGEF, SERPINA5, SERPINI1, SERPINI2, SESN3, SFT2D3, SH3GL2, SHLD1, SIAE, SIGLEC5, SIRPB1, SIRT4, SIRT5, SKAP2, SLC15A3, SLC1A6, SLC1A7, SLC25A18, SLC25A27, SLC29A3, SLC30A5, SLC35F3, SLC39A8, SLC4A1, SLC6A11, SLC6A17, SLC6A2, SLC7A8, SLC8A1, SLCO2B1, SLITRK5, SMARCA4, SMPDL3A, SMR3B, SNPH, SNX20, SORBS2, SOS2, SOST, SPANXA2, SPATA13, SPATA6L, SPECC1, SPIN2A, SPSB4, SPX, SRGAP1, SRGAP3, SRSF5, SSTR4, SSX3, ST3GAL4, STATH, STC2, STIMATE-MUSTN1, STK11IP, STRBP, SUPT6H, SYCN, SYT16, SYT3, TAF12, TAF1C, TAF6L, TAL1, TBC1D5, TBCEL, TBL3, TBR1, TBX19, TCAP, TEKT2, TEX11, TEX264, TEX46, TFEC, TFPI2, TGFBR2, THAP6, THEM5, TIMD4, TIMM22, TLR2, TMCO4, TMCO5A, TMED6, TMEM170B, TMEM187, TMEM221, TMEM225B, TMEM255A, TMEM52, TMEM59, TMOD4, TOP3A, TOX2, TP63, TPRA1, TPST2, TRAPPC12, TREML4, TRIM3, TRMT1L, TSLIG2, TSPAN3, TTYH2, TTYH3, TUNAR, TYROBP, UBASH3B, UBE2I, UBE3B, UBQLNL, UNC119, UNC45B, UNC93B1, UQCC1, UQCR11, USP44, USP51, VAV3, VEPH1, VIPAS39, VIPR2, VNN2, VPS26A, VTA1, WDR49, WDR91, WNT7B, WWC2, XCL1, ZBTB44, ZC3H10, ZCCHC2, ZDHHC8, ZNF317, ZNF318, ZNF383, ZNF385B, ZNF396, ZNF544, ZNF569, ZNF578, ZNF678, ZNF683, ZNF710, ZNF729, ZNF747, ZNF75A, ZNF831, ZNF85
Column: Table2.XLSX-Down-female-Gene_symbol
Caption: Click here for additional data file

Paper: PMC9643577 (part 1 of 4)
